Paper: PMC3196258
Source: Rummagene, which extracts columns of genes from supplementary tables. Genes are given as human symbols even where the study used another organism, and not in the table's order.

Column: IJPRO2011-214715.nxml--Protein_Code
Caption: tested, the FDR and corresponding q-values were determined to account for false positive results. **Table 4**  Differentially regulated proteins identified in CKD subjectsAPODFETUAORM1E9KL23LGALS3BPGOLPH2HPKNG1LRGSERPING1PTGDSAZGP1GAASERPINC1GLB1CUBNEGFUMODTFAMBPCPIGHG1IGHG2
Genes (20): GAA, AHSG, SERPINC1, PTGDS, CUBN, ORM1, LGALS3BP, HP, APOD, LRG1, SERPING1, AZGP1, GLB1, TF, UMOD, AMBP, GOLM1, CP, EGF, KNG1
